Paper: PMC7414974
Gene lists read by software from the paper's tables and supplementary files (Rummagene). Names were converted to human gene symbols, whatever the organism studied; row order is not kept.

Column: pgpm-13-261.nxml--Gene
Caption: outside of the corticosteroid pathway that have the potential to influence the corticosteroid activity (**Table 1**)  Polymorphisms That Influence the Response of ICSsCorticosteroid pathway gene variationsCRHR1rs242941NR3C1BclI (rs41423247)Corticosteroid resistanceN363S (rs6195)TthIIII (rs10052957)STIP1FKBP4DUSP1HDAC1HDAC2Genetic variation in the pharmacokinetics of corticosteroidsCYP3ACYP3A5*3(rs776746)MDR1 (ABCB1)IPO13Other genetic variations that can modify the corticosteroid activityNR1I2TBX21GLCCI1FBXL7ORMDL3VEGFABBS9FCER2
Genes (17): IPO13 FBXL7 TBX21 NR3C1 DUSP1 STIP1 NR1I2 CYP3A4 VEGFA BBS9 CRHR1 GLCCI1 FCER2 HDAC1 HDAC2 FKBP4 ORMDL3
